Paper: PMC12346576
Source: Rummagene, which extracts columns of genes from supplementary tables. Genes are given as human symbols even where the study used another organism, and not in the table's order.

Column: cells-14-01181.nxml-Table_1-Maternal_Gene
Genes (9): AFF2 ATP8B4 CTDP1 FLT3 FNDC3B KANSL1L METRNL RNF220 SATB1
